Source: Rummagene, which extracts columns of genes from supplementary tables. Genes are given as human symbols even where the study used another organism, and not in the table's order.

Genes (98): MELK, ADORA2B, PARP1, PPARA, CTSL, HSP90B1, CYP19A1, ADAMTS5, HSD17B2, MAOB, PDPK1, CYSLTR2, MAOA, TUBB1, CCR5, PDGFRA, MAPKAPK5, TLR9, MAPKAPK2, PTGES, DUSP3, RELA, ALOX5, RARG, PRKCE, ALDH2, PTGS1, BCHE, EGFR, PLAU, BACE1, EGLN1, RYR1, CXCR4, F3, PRKCD, F2, PRKCH, AKR1B1, DHODH, CXCR2, ABCG2, PDK1, RARA, RARB, PSMG3, PDE5A, ELANE, PTGER4, ABCB1, PTPN1, GSK3B, PRKCB, IMPDH2, PRKCG, NOS2, CCR4, BCL2L1, PPARG, ALOX12, APP, EDNRA, SQLE, ERBB2, F10, PTGS2, FLT1, SERPINE1, SNCA, PRKACA, PTGER3, MAPT, FASN, IDH1, AURKC, HDAC2, MCL1, HRH3, ACHE, KIT, ROCK2, CHRNA7, ALK, GPR84, TERT, ADH5, PRKCA, ERCC5, AKR1C3, ODC1, HSD17B1, STS, CXCR1, FEN1, PTGER2, LCK, PPARD, KCNA3
Column: Table_1.doc-0-Common_name
Caption: a result of the target predictions, which are shown on the server page ( **Supplementary Table S1**)  Click here for additional data file

Paper: PMC9798915
